Paper: PMC7937485
Gene lists read by software from the paper's tables and supplementary files (Rummagene). Names were converted to human gene symbols, whatever the organism studied; row order is not kept.

Column: ECAM2021-8815447.nxml--Protein_name
Caption: found eventually, shown in Figure 2(a). The details of intersection targets are described in **Table 2**  Determined target information of BHD related to ISABCG2ADRA1AADRB2AKT1ALOX12ALOX5ARBIRC5CASP3CCND1CD40LGCDKN2ACRPCYCSDUOX2ESR1ESR2F10F2F3F7GRIA2HMOX1ICAM1IKBKBIL10IL1AIL1BIL4IL6KDRLTA4HMAP2MAPK1MMP-1MMP-10MMP-2MMP-3MMP-9MPOMYCNFE2L2NFKBIANOS3NQO1NR3C2OLR1PCNAPLATPLAUPON1PPARGPTGS1PTGS2SELESERPINE1SPP1TGFB1THBDTNFVCAM1VEGFA
Genes (61): ALOX12, MYC, ESR1, PTGS1, IL6, SERPINE1, PCNA, PPARG, IL4, MAPK1, MAP2, CRP, NOS3, TGFB1, PLAU, SPP1, ADRA1A, MMP9, SELE, TNF, CD40LG, NFE2L2, CYCS, IL10, IL1A, PON1, PTGS2, CDKN2A, PLAT, KDR, IKBKB, CCND1, DUOX2, NR3C2, F3, THBD, MMP10, AR, F10, IL1B, AKT1, OLR1, F7, NFKBIA, VCAM1, ADRB2, LTA4H, ABCG2, ICAM1, MPO, HMOX1, NQO1, MMP2, MMP3, ALOX5, GRIA2, CASP3, F2, ESR2, VEGFA, BIRC5
